Paper: PMC4023572
Source: Rummagene, which extracts columns of genes from supplementary tables. Genes are given as human symbols even where the study used another organism, and not in the table's order.

Column: jdi-5-121.pdf-1-R_E_V_I_EW_AR_T_I_C_L_E
Genes (5): ABCC8, BLK, CEL, INS, KCNJ11
